Source: Rummagene, which extracts columns of genes from supplementary tables. Genes are given as human symbols even where the study used another organism, and not in the table's order.

Genes (5): C2, C3, C4A, F2, F3
Column: animals-15-02578.nxml-Table_1-Sample

Genes (13): KRT15, KRT20, KRT23, KRT24, KRT25, KRT26, KRT28, KRT32, KRT36, KRT40, KRT9, KRTAP6-1, KRTDAP
Column: animals-15-02578.nxml-Table_3-Protein_Name

Genes (12): KRT1, KRT12, KRT13, KRT14, KRT18, KRT3, KRT39, KRT4, KRT6A, KRT78, KRT79, KRT82
Column: animals-15-02578.nxml-Table_3-Unnamed_2

Paper: PMC12427575
